Gene lists read by software from the paper's tables and supplementary files (Rummagene). Names were converted to human gene symbols, whatever the organism studied; row order is not kept.

Genes (48): CYP1A1 AKR1C1 HECTD4 VDR TXNRD1 AS3MT SLC11A1 SELENOP AGT TFRC GPX1 MT4 HFE SLC38A2 GSTP1 XPO5 ABCC2 GSTM1 SLC39A8 GCLM CYP2C19 CRTC3 MT1A SLC39A14 SLC2A3 ALAD DLGAP1 MLH1 GSTO2 FADS3 ABCB1 MT2A CYP1A2 SLC38A4 HSPB1 GCLC SLC11A2 AHRR HIF1A ABCC1 MTHFR FADS2 CD109 IGF2 MT1M GSTT1 SOD2 XKR9
Column: media-2.xlsx-metal_unweighted_SNPs_combi-GeneSymbol

Paper: PMC10925361
